Source: Rummagene, which extracts columns of genes from supplementary tables. Genes are given as human symbols even where the study used another organism, and not in the table's order.

Genes (8): BRAF CDKN2A CDX2 KRAS KRT7 MUC5AC PAX8 TP53
Column: mmc7.xlsx-Supplementary_Table_S6-Table_S6_Clinical_and_molecular_comparison_of_MOC_and_EOM

Paper: PMC13522789
